Paper: PMC2843778
Source: Rummagene, which extracts columns of genes from supplementary tables. Genes are given as human symbols even where the study used another organism, and not in the table's order.

Column: v1.xml-Table_3-Symbol
Genes (16): ACAA1 BDH2 ECHS1 ELOVL2 HADH IGF1 INSIG1 INSIG2 IRS1 LEPR MAP2K6 ME1 SCAP SLC25A20 SOCS2 STAT6
